Paper: PMC12455965 (part 1 of 4)
Gene lists read by software from the paper's tables and supplementary files (Rummagene). Names were converted to human gene symbols, whatever the organism studied; row order is not kept.

Column: jvi.00266-25-s0007.xlsx-KD48-0vsScr48-0-Unnamed_0
Genes (1595): RIOK1, ANKRD10, NUDT17, EIF5, NPHP3, PARP3, CDC7, CTH, FJX1, NSD3, CNNM2, HELLS, CUL9, HP1BP3, TRIO, NDUFB10, PCDHGA6, SERPINE2, BUB1B, H2AC4, C22orf23, GAS6, ARHGEF10L, KCNN4, ANKRD36C, CDC25A, ID1, PRSS23, DDAH2, EGFR, IL6ST, LMNB1, MYH10, OR2I1, DKC1, ROR1, PTPRK, COL4A6, HJURP, KPNA4, STARD9, ZC3H7B, CEP63, TFDP2, ESYT1, H2AC7, CXCL8, NECAB3, WBP1, SVIL, VEPH1, TRIM38, CAVIN3, TIMP2, PLCB2, DCAF7, HES1, SLC39A14, RERE, ABI1, EHMT2, UGDH, SLC16A1, BAZ1A, NUF2, IFI16, CEP126, MCM4, PCDH15, KLF6, GPRC5A, GAB2, PDXDC1, HSPA12A, ZNF25, IGFBP7, ASTN2, GLE1, SQOR, CEP57, CFAP20DC, MPP1, HNRNPUL2, DCAF6, H2AC25, TTN, CCDC28B, CRAT, TBC1D2B, FAM76A, MLYCD, DUS1L, NOVA1, MNMIP1, PARP10, S100A6, CRACR2B, CARS2, SEMA4F, RIN1, ABCA2, TIMCC, IFNAR2-IL10RB, KANK1, PPARG, PIKFYVE, ALDH7A1, ANKRD36B, ITPKA, EMP1, CFB, PRMT2IP, OR10G2, ZMIZ1, S1PR5, GPR63, FBL, ACLY, HLA-B, TSC22D2, MAN1A1, TRIM25, FAM89B, TMEM229B, CDC6, PCDHGA9, PEX19, HIC1, RRAD, IRF2BP2, HERC3, VIM, B3GNT5, SGSM3, DNASE1L1, PLD1, RPS3, MCM2, HECTD4, CYTH3, ARLN, GCC1, MANBA, CHD2, HNRNPUL1, BCORL1, KRT85, MOSPD3, CAPS2, AKAP8L, LIMS2, GAS2L3, MCM7, RDH5, SKAP2, ARHGEF40, CD24, CKS2, H2AC12, ANPEP, PFKP, CYTH2, NR4A3, RBP5, FKBP9, PDGFC, PPP1R15A, BTN3A3, RRP7A, POGLUT3, C3, ANKS1B, PECAM1, ALCAM, H1-2, MSH5, IER5L, PRKAG2, ERRFI1, NCAPD2, FREM2, GNA13, MIA3, HSD17B4, EPSTI1, GM2A, SDC1, TNS3, CYP1B1, SSC4D, THBS1, ARRB1, LZTS2, PUM3, YPEL3, NT5C2, GSR, RPS10, ZNF251, HEMK1, SMAD6, ITGA5, CAMLG, SERP1, ZPR1, BDNF, KLHDC4, UVSSA, SEMA5A, CDKL5, MAMLD1, HLTF, ZC2HC1A, PEA15, MSANTD7, FOXJ1, TWSG1, MTRR, CEP131, TPM1, TMEM47, ACADVL, C4A, SCYL1, BCAR3, ABHD2, YLPM1, KNL1, NFIL3, COL6A1, ZNF639, DDAH1, SECISBP2L, CXCL1, TRERF1, NOA1, TRIOBP, PHIP, POLR3GL, CTBP2, RPS29, RPS3A, RAP1GDS1, VAT1, PHTF1, PGBD5, LOXL2, CEP70, SESN2, AMD1, PCDHGB4, TLN2, CHD6, SPIRE1, BLOC1S5, CELSR2, ME3, DBI, FARSB, ABCF2, ZNF146, HOMER3, PSAT1, CS, PCDHGA4, TNIK, EREG, CD59, JARID2, ZNF581, EPHA4, BPTF, CCDC47, MRPL10, ACTN4, P4HA3, ID3, MAGED4, PCDHGA7, H3C3, ARID3A, LARP6, RBM43, ZNF618, ATP6AP2, OR2AT4, SSC5D, TMEM120B, NEDD4, ESRRG, KCMF1, IARS2, SUOX, TRIM5, CPSF4, C9orf43, SLC6A6, MPDZ, C11orf98, MAN1B1, TRAF1, PLXDC2, H2BC3, EIF4EBP2, ANKRD13D, ERF, PCMTD1, KIDINS220, SPON1, ZBTB37, DNAH11, MCM5, KIAA0513, NUCLEOLIN, TMX2, MYL6B, PAK1IP1, SREBF1, SUCLG1, IFIT1, H2BC12, SLC25A12, KIF20A, CHAC1, ARHGAP31, ARHGEF12, GOLIM4, RELB, RALGAPA1, CITED2, CLDN1, FRAS1, DECR1, RND3, MPG, DENND3, PROSER2, BIRC3, SHISA9, TTYH3, SAP30L, PCDHGA10, ADAM9, GOLGA2, SNX27, XRCC2, USP25, LRATD2, VOPP1, CAMKK1, GYS1, DESI2, TFB2M, NAMPT, LMNTD2, SNRPD1, SCAND1, CDCA3, PDK2, NME2, LUZP1, ZNF711, CAPN15, ARHGEF2, PCDHGB5, GALNT14, LRRC37A3, SYNM, PLCD3, KIF1C, LRRK2, ADAMTS12, TET2, SNRPA, SHISA4, MGST3, PPP2R5A, BTAF1, PPP1R3B, YBX3, ORMDL2, NNT, CEBPD, TGFBI, ITGB6, C13orf46, NCOA2, STC2, OGFRL1, PCDHGA11, RYK, HNRNPH3, BAMBI, MAU2, GYG1, HOXA1, SLC1A3, PIGW, TPM4, KIF4A, UBN2, PIDD1, SLC35D1, NCR3LG1, MXRA8, PAX8, ADAMTS1, CAMK2G, EFNB2, PVR, RPUSD3, IFI44L, PKD1, DESI1, OCEL1, LOXL1, TTLL3, RIT1, CASP9, SPRY4, IDH3B, BZW1, CYBC1, TOM1L2, ROCK2, DLK2, DYNC2LI1, NCEH1, CTBS, TNIP1, GABARAPL1, DDX41, INHBE, ANXA1, GAA, ADISSP, SORCS1, FXR1, SMIM32, LEF1, TCAIM, AK5, IGFN1, S100A4, DNM1, TMEM263, NAGLU, DLC1, RPL8, NOP58, CKAP2, DDX17, SACK1D, FGF2, TRIM28, KRT18, PIM1, MTSS2, KIZ, TSR1, EXOC6B, SFXN3, LMNA, RAPH1, IDH1, H6PD, CEP250, COG4, EPHX1, THSD4, RPL27, DAG1, FBXL17, H2AC13, C12orf75, CRISPLD1, BMP1, UCHL3, TIGD5, SCG5, DHCR7, D2HGDH, CREG1, NHP2, NAA50, CTPS1, TEX2, HDGFL2, OPHN1, GRIN2B, FMNL3, ABL2, UCHL1, SSRP1, MMP16, DRC4, OAZ2, APOE, PTOV1, CEP76, CDK10, PCDHGB7, SYNPO2, ABCC3, SLCO4C1, PCDHGA3, PTGES3, HMMR, SLC30A1, B4GALT4, HERPUD1, TINAGL1, HMGB3, AHNAK, WWTR1, HNF1B, VCAN, MMP1, ITGA4, PCYOX1, TEAD1, CNBP, TENM2, DHCR24, TBCD, SOCS3, KIF23, COQ4, CXCL2, STAT2, CARD10, SCRN2, SPEN, KAT7, PCDHGB6, HSP90B1, ZNFX1, IL6, PAG1, CRYBG3, MAGI1, STAT6, DIP2C, ZNF362, VDR, GLIPR1, PCDHGA12, FGFRL1, CCNF, HIVEP1, RPS7, NAB1, PEBP1, FRMD6, UBE2S, FSIP1, RPL13, SYNE1, MGLL, NUAK1, UNC45A, AHDC1, ABCF2-H2BK1, TRIB1, PARD6B, CDK19, IFRD2, ARHGEF37, SPX, SLC4A2, MEGF6, SSH3, SLC9D1, GMNN, H2AC19, FAM114A1, SORBS2, PAGR1, SPAST, TARBP1, CIT, NRCAM, NDUFAF2, TRPV1, PSME2, CMSS1, P4HA2, SMPD1, FAM171A1, CORO1B, TGFB1I1, IL34, APOL2, SAMD14, R3HDM2, MMD, CCNB1, MTA3, TGFBR1, GBP2, GPC6, ZNF862, AFF1, GPRIN1, LITAF, ZC3H6, SWT1, MYC, ARMC7, DPYSL2, DTX3L, NCAM2, MED29, PTGR2, THG1L, KATNAL2, CCNA2, CENPE, RPLP1, XPO6, PNO1, KLHL36, AJUBA, SPECC1, DSEL, ABCA1, PCDHGB2, L1CAM, NIN, ANKRD33B, MEX3B, CCDC57, CEP295NL, CRYZ, CDC42EP1, LEMD2, SLC3A2, CAVIN1, DNAAF11, HAVCR1, DNM2, H2AJ, TXN, HS1BP3, SLC6A15, PPL, DNMT3A, KIF14, PCNT, STAT1, MB21D2, KIF24, H2AC21, SEPTIN6, UBD, OGA, CXCL5, RPS26, NIPSNAP1, WIPI1, HSPH1, PRPSAP1, SMCR8, PCDHGA1, TCTA, SLC38A1, BIN1, G3BP1, SNUPN, ITGB3, CCDC74B, DSG2, ARAP1, SLCO4A1, USP15, FAM131A, TNFAIP2, PHF21A, BCL6, PLEKHA2, RAB10, DGKG, SMARCAL1, HMGB1, RHOC, KLHDC3, CDH16, CCDC34, EFNA1, ALDH3B1, RPLP2, AGBL5, RAB20, NMRAL1, RGS19, INTS9, SMARCD2, YBX1, ILRUN, CDC42EP3, SMAD3, VPS13C, YTHDF1, SPDYE11, ELK4, MIDEAS, ANO8, MTR, EEIG1, FOXH1, ATP13A3, GYPC, PPIF, KIF2C, ABCF1, TMEM134, HMGA1, PRKD1, SRM, NUSAP1, SHB, KIFC2, NDC80, TCP11L2, TUBB3, PTPN13, MAP1LC3B, AURKA, PLOD1, RPS5, FAM168A, HABP4, RBMX, POLD4, KLF4, SPG7, MCM3, ANKMY1, F2, USP17L29, MICAL2, ANXA3, C1orf198, HIVEP3, IRS1, CCN1, FANCG, LOC122455342, AMACR, CIAO3, BRD8, PPIC, RAPGEF3, MRI1, PBXIP1, FAM117B, ZMYND8, RPL36, SMIM14, FZD2, BNC1, CDH24, PHLDA2, PRC1, GINS3, ADGRG6, MXD4, VPS13D, MAFF, CSF1, ESPL1, RACGAP1, HEG1, NDRG1, FOSL2, MAGED2, NFAT5, PCDHGA8, NEXN, HKDC1, PGF, CCDC191, EPB41, H2BC7, CCDC74A, EEF1G, ANAPC16, AK2, UBIAD1, CARD19, MAPK8IP3, PYROXD2, RHNO1, LATS2, ZNF608, INCENP, ACP6, RALA, VAV3, TLR6, ELOVL5, EPHA2, ZNF598, LRRC49, TRIM73, CDCA8, PIK3C2B, GRN, LOC102723996, FLRT2, CHD4, ALDH1A1, ELL2, CRIM1, CKAP5, BRPF3, SYTL4, SYF2, TOP1, EPS8L2, SLC25A10, MRPL21, MVP, RPS17, APOC1, RHBDL2, ACIN1, GADD45A, AVPR1B, PIF1, ZNF652, SLC25A1, USP30, CLPTM1L, RELN, LRRC41, INTS3, CTSA, TSPYL2, DGLUCY, LTA4H, FBRSL1, AKT1S1, ANXA4, REEP6, ITGAV, RRP12, CHMP1A, TRIM33, VPS4A, IFITM3, EVI2A, SCML1, TNRC6B, H2BC11, MET, EIF4B, SMIM1, SUGP1, HACL2, NT5DC1, LYRM9, KLF7, RALGPS2, GNL3, BIRC5, PIK3R2, RRBP1, INHBA, PPP2R5D, ASNS, FSBP, TPM2, NFKB1, GNPDA1, WDR91, DOK4, ARL4C, RFX5, TACC3, RALY, NSFL1C, CLCN6, CAPRIN1, TCAF1, FOLR1, AHI1, ADGRA2, COL4A5, RPL39, IER5, PSRC1, AHNAK2, S100A11, ASPM, EXT1, PMAIP1, SHISA2, PDZK1, IGFBP4, EPHB2, EPB41L1, SHROOM4, ZNF527, SMAD7, CD55, AGPAT2, AIF1L, CCHCR1, SPARC, CCDC40, FHIP2A, GUCY1B1, LRP4, SLC16A5, ENAH, LRRFIP1, ADD1, ATP2B4, FOXD1, FLNC, ABCF3, VSIG10, TMEM94, IRF1, EIF1AX, PDIA4, IQGAP3, POLR2A, E2F7, IL11RA, DGCR6, CCDC134, PRRC1, PLK1, PTGR1, GOLGA8O, DNHD1, ARHGAP28, PAF1, RRP15, MTHFR, TFPI, GTF3C1, JAG1, CLSTN3, TCEAL8, NME1-NME2, PRPF19, PREX2, CD2AP, MCM6, TMSB10, SERPINB1, PELO, FAM171A2, UPP1, DDX21, PLXNA1, MAP2, UAP1, ZBTB38, NIBAN1, DKK1, PTX3, SNRPB, NUCB2, NOL6, HMGN3, SUPV3L1, H2BC10, PCDHGC4, PHLDA1, PARP4, RPL22L1, CANT1, MPST, ZDHHC12, GNPTAB, LENG9, PTTG1, ZNF160, PCDHGB1, TRIM36, PCF11, APOL6, CCDC92, PGM1, GLIPR2, SNX33, GALNT11, PRRT2, FGF5, NOB1, CDK6, RASAL2, CBFA2T2, PPP1R12C, RNF115, CBX5, HIVEP2, MIF4GD, RCAN1, RPS2, UBE2C, EHHADH, AKR1C3, LDHA, CRYL1, BRAT1, RGS5, TULP3, TTC3, TFAM, KPNA2, ISL1, KIF18B, SEMA4B, UTP20, FN3K, PSME3, OSBPL10, ATP1B1, TSPAN11, MED12, SP1, PTPRG, ADAM19, PFKFB3, CTSD, PES1, JUP, AIFM1, PCNX3, H2BC5, CBX6, UBN1, USP5, SSH2, CDCA2, RPS6, PAM, NUDT4, ANP32E, LOC107986768, PCDHGC5, BRPF1, GLG1, MAN2C1, LYAR, IFNAR2, B3GALT5, MAGED1, STEAP1B, SLC19A1, BUB1, COL6A2, HMG20B, ATG2A, RAB34, OSBPL1A, SYT12, HSPA1A, SCN9A, SLC44A1, THRA, DEPDC1, CBR1, COPB1, IGBP1, CA2, SLIT2, RPL32, ABHD15, OIP5, GET1, SELENOI, KRT8, LNPEP, CACFD1, H2AX, MICALL1, STXBP1, FGF12, SMURF2, HMOX2, H3C12, FOSL1, GPR176, NARF, KIF26B, TP53I13, C4B, TUBB, OPTN, SGSM2, EHD2, GET1-SH3BGR, HNRNPH1, DENND5B, NEBL, DPP8, TBC1D9, BRINP1, NKPD1, LFNG, GSG1, PABPC1, PNP, GORASP1, ROGDI, ITPRIPL2, POLE3, PIK3CB, SEMA6A, SPATA1, PHYH, NUMA1, HMOX1, BMP5, RALBP1, SP100, ZIC1, CAT, EHBP1L1, KIFC1, MUC5AC, NFKB2, RPL36AL, BRD3, MAPKBP1, DZIP3, KIF11, FDFT1, AIP, PEG10, FHOD1, ABCD1, CCBE1, MDH1, HPS3, TGM2, PAN2, UNC119B, MAFG, CENPF, LHFPL2, FNBP1L, CDAN1, PPARGC1A, KMT2C, UBTF, PGR, CARHSP1, SRSF7, IL6R, ANLN, MAPK3, CUL7, FTSJ1, HDAC11, SART1, NPM3, NBPF1, OGDHL, ALPK2, ING4, TXNRD1, IRF3, ACVR1, PLEKHA5, MRAS, AUP1, TTC8, KANK2, H2AC8, HSF4, COQ8B, DTL, H2AC20, FGD1, ACP2, RTL8B, GGA2, ZEB2, SH3BP1, SAP130, RGL3, TNFAIP1, TRPC4, FLNB, PPP2R3C, RUFY2, PTPRS, NAV1, SNAP23, ZMYM3, TGFB2, PDCD6IP, MATN2, PRKCA, SLC2A13, PDGFB, CLDN2, RAI14, SPATA20, DRAM2, FGFR1, PDLIM7, IMPA2, HELZ, EXOC2, TMEM178B, PLEKHA7, ATP2B1, RPL12, UGCG, TOP2A, QPRT, ZNF236, CAV2, LTO1, IFT140, PCDHGA2, ICOSLG, FBXO17, SLC6A9, PLIN3, LURAP1L, JADE2, DPY19L1, NCOA4, JDP2, MTMR4, PRR11, CNOT12, CCDC80, ZNF121, SOX6, PABPC1L, IRF6, CAPN1, NOC2L, GNPNAT1, CUTA, SLC41A1, SHCBP1, GTF2I, FLNA, FSCN1, CTSS, PDCD6, RNF126, ALG11, TOMM20, SLC1A1, LAMC2, LDLR, BHMT2, FOXC1, TNFAIP3, HEATR1, GBP1, CDK11A, TFG, H2BC4, B4GALT1, GOLGA5, RPS10-NUDT3, CCND1, NIFK, ATP7B, SGMS2, BRWD3, RNF168, IL20RB, RIOK3, TYSND1, NUMB, SEMA4D, ETS1, ERN1, NFKBIA, BTBD8, CAPS, GPR160, SGCE, CCDC85B, COPG1, PRR12, TNK2, H2AC11, PRMT1, MORC4, ZNF768, TNS2, POLR2J2, PGD, LOC127933115, ITGA1, ZP3, NR2F6, HMGA2, MRPS34, RPSA, MICU1, PSMA4, ZNF738, KCTD21, ADSL, CDR2L, CAV1, LTBP3, TOP6BL, AOPEP, KIAA0319L, DENND6B, ODC1, SNTB2, TRIM9, CDC42EP2, NOCT, PDCD11, SLC7A11, MKI67, NR1H3, H3C2, TIA1, CERCAM, HCFC1R1, SYNE2, EBNA1BP2, DPP4, CD74, PCDHGB3, EEF1B2, PODXL, PLIN4, LDB1, FAT1, FXYD5, CABIN1, STYK1, ROBO1, GPX2, TUFT1, CDC20, GPRC5C, H2BC8, DZIP1L, DDX19B, SRGAP2, PYCR1, NFKBIZ, KLHDC2, ELOA, H1-4, DCAF13, RNPEP, ZFHX4, CLUH, SCIN, TP53INP2, ECI2, NEU1, APPL2, H1-5, ASXL2, RTL6, PHTF2, FGFR3, HNRNPH2, ACTMAP, RAB27B, PIP4K2B, RRAS2, PAWR, CACHD1, ADAMTS6, IL11, DUSP5, ARNT, TRIM17, FCHSD1, CWF19L2, PTH2R, TPGS2, MCTP1, BAP1, TBC1D5, SLC7A5, SMARCA2, NXPH4, MYO18A, BMPR1A, CASTOR2, RNF135, PSMC3IP, MRPL42, TK2, H2AC15, SGK2, SNX29, PRORP, CLSPN, SPAG5, FLOT2, TNFSF10, DDIT3, ANXA6, COBLL1, RAB7B, B3GALNT2, RBMS3, SCARF2, COPS4, CALU, SAT1, BCL2L11, INPP4B, SH3KBP1, ARPC5, TFCP2, NECAP1, KLHL24, EZH1, NXT1, CALCOCO1, ZNF624, ADH5, GPATCH4, SLC9A1, CYCS, FABP5, TAS2R19, SAMD4A, ATF3, PLK2, FSTL1, MFF, SERTAD4, GGT1, ARPC1B, WARS1, HIPK2, SREBF2, FMN1, SNX30, ZMYM2, PKIA, HDAC1, EDN1, PRPF8, SUMO2, OR2A42, AKIRIN2, PALM2AKAP2, RASSF4, AMH, TOP2B, IRAK2, CX3CL1, ALPK1, SP4, FERRY3, GNS, TPRA1, SLC1A4, TMEM9, PPME1, SDC2, TBC1D8, HMGN2, RPS8, PMEPA1, CHD9, SLC25A32, TRIM37, PA2G4, CASS4, TMC4, DHRS1, RPL3, PPP1R9A, RPS4X, WBP2, PECR, SAP30BP, RACK1, ZNF367, UNG, PCDHGA5, DPH2, PPA1, ZNF462, MTCL2, CLIC4, YWHAG, RPL10A, RBL2, DAZAP2, ZFTRAF1, CERK, PPP2R2A, ENC1, PXDC1, PPIP5K1, PLCB4, PHF12, LRRC75B, HSPA1B, DKK3, STRN, AREG, ST3GAL2, TRIM24, RPL5, FXN, TCIRG1, BLVRA, DRAM1, MAST3, ATP9A, TATDN3, HERC4, KLF5, ACACB, ANTXR1, ECHDC2, ARL6IP1, NAB2, H2BC9, PDGFRB, ITFG1, SH3TC1, ZRANB1, POLD2, PRKACA, ZNHIT6, IFT88, RHOB, TBC1D9B, DHTKD1, ADAMTS9, NUAK2, TUBG2, DDX54, POU2F2, MSR1, BTF3, ETV5, RBPMS, P3H4, HDDC3, STAMBPL1, H2AC18, SNAI2, KDM3A, PCDH20, NMNAT2, RPS14, SPP1, RNF187, ARHGAP11A, ABCC6, UIMC1, MBD5, ZFP36L1, DHRS3, GPC4, DOP1B, TENM1, DYSF, SLC45A3, BAIAP2L2, EME2, RAN, ZFYVE16, PALLD, LGALS1, S1PR1, STAU2, PLIN2, WASHC2A, PHLDB2, FRMD4A, NOLC1, BRD2, WDR43, CD46, RPL35, BRF2, IDS, EPAS1, MAP3K5

Column: jvi.00266-25-s0007.xlsx-KD48-0vsScr48-0-gene_name
Genes (1590): PCDHGA2, TP53I13, KIF2C, ADAMTS9, KLF5, CS, P4HA3, SLC6A9, STC2, VIM, UBTF, ORMDL2, TMEM263, TNS3, PPP2R5D, UBN2, ALDH1A1, SPG7, MAGED1, TBCD, RYK, CCN1, DRAM2, ROCK2, FDFT1, KIF4A, RPL12, UPP1, RHNO1, GLIPR2, STAT1, TPGS2, NUF2, INCENP, PAM, CPSF4, IL6, CDK19, GAS2L3, TSC22D2, HDAC11, COL6A1, RPL10A, PHF12, SCARF2, TMEM47, OR2AT4, CCHCR1, CKAP2, TPM1, CAVIN3, FGF12, KIFC1, PTGR1, DNASE1L1, MAPK8IP3, MANBA, SLC44A1, APOL2, CLCN6, COG4, KIAA0513, RAB20, FAM171A2, SCRN2, LRRC37A3, PAN2, AKAP8L, ADAMTS12, ANXA1, NCOA4, NME1-NME2, SGMS2, NIPSNAP1, TCAF1, PHIP, MAN1A1, HSP90B1, BDNF, LYAR, MTCL2, SHB, TBC1D9B, MTR, MAP2, ZDHHC12, F2, OSBPL1A, PRKCA, CNBP, DAG1, FRMD6, ARHGEF10L, BMP1, ABCF1, FARSB, PLEKHA5, CUL7, NFKB1, THG1L, SHISA2, PTPN13, VAT1, IFT140, CTPS1, ZFYVE16, BCAR3, PEA15, ZP3, FBL, C4A, ALCAM, ETS1, CMSS1, H6PD, MAN2C1, UBN1, PPARGC1A, ACADVL, FLOT2, RGS5, PIK3R2, ARPC1B, NOP58, BRAT1, PSRC1, H3C2, PRORP, KLF7, CD55, PPL, IRS1, BTF3, FBXL17, AIFM1, UAP1, DSG2, CDC42EP3, SSRP1, MPG, BPTF, TGFB2, TOMM20, SOCS3, CASP9, PDZK1, TAS2R19, TRIM33, CRACR2B, CTSS, C1orf198, DTX3L, USP5, IARS2, CDKL5, CSF1, STAU2, OCEL1, MRAS, AHDC1, GPR160, H2AJ, PIKFYVE, ZMIZ1, EPB41, GNS, GADD45A, PECAM1, SPATA1, PCDHGA6, SLC25A1, XRCC2, FZD2, GNA13, LAMC2, H2AC21, IL20RB, FAM131A, LDLR, ZBTB38, HMGN2, SLC41A1, SEMA5A, C4B, PALLD, P3H4, MCM3, PCYOX1, ANTXR1, H2AC4, MXD4, EVI2A, SLCO4C1, CEP250, ADAM19, SACK1D, RPS14, CCDC134, ESRRG, STRN, SLIT2, MAGED2, PPP2R3C, USP15, SMARCD2, ECI2, NDUFB10, SMIM14, SMIM1, GPC4, TTLL3, SLCO4A1, TEX2, DCAF13, BCORL1, KIF20A, YPEL3, SART1, TPM4, LRRK2, BRF2, APOC1, SRGAP2, HNRNPH2, DDX21, IL6ST, CUTA, CCDC74A, KLF4, ZFHX4, NHP2, COPS4, DKC1, MVP, H2BC12, ATP2B1, MEGF6, NUMB, FERRY3, TCTA, SLC16A5, TET2, SH3KBP1, UIMC1, DECR1, JDP2, CEP126, SH3TC1, COPB1, ZNF639, SMARCAL1, ERRFI1, GTF3C1, HSPA12A, VPS13C, PLEKHA7, NIN, PDCD6, RAB34, NKPD1, NAGLU, FXR1, PRR12, TMEM94, TRIO, TMEM229B, PEX19, SPX, MICU1, MICALL1, PPIF, SMAD7, ABHD2, FOLR1, OR2I1, PDLIM7, MSH5, SP100, RHOB, MCM7, LOXL2, MAST3, MGST3, COL6A2, TUFT1, AGPAT2, SLC7A5, TBC1D9, INTS9, MEX3B, RACGAP1, DENND3, ANPEP, IGFN1, ANKRD13D, CDK11A, HS1BP3, EXOC6B, CBFA2T2, TACC3, TMX2, PHLDA1, TYSND1, RPS29, PCDHGA5, ID1, FGFRL1, GPRC5C, SNRPA, RPL36AL, PCDHGB6, CANT1, TFAM, SGK2, LNPEP, TRIM5, FLNB, SEMA4F, NARF, ASTN2, YWHAG, EIF4B, MAU2, CDH16, RAB27B, S100A4, FMN1, ITGB3, IDH3B, ARHGAP11A, KLHDC4, FAM117B, CCDC28B, IRF1, CLDN1, CXCL1, SLC1A4, PAGR1, UGDH, CHD6, TRIM25, IGFBP4, RERE, SNAP23, SLC1A1, ARHGEF12, MYL6B, RPS10, CCNA2, UCHL3, GRIN2B, TRERF1, TSPYL2, TARBP1, YLPM1, LARP6, HP1BP3, BRPF3, PLD1, ZNF236, UCHL1, PHTF1, SLC19A1, SORBS2, IGBP1, KPNA4, CWF19L2, NUAK1, PRKD1, RND3, PTH2R, MBD5, SERTAD4, ARHGAP28, AHNAK2, RPS7, H2AC25, GET1-SH3BGR, SNUPN, ALDH3B1, ZNF862, RPLP2, ZEB2, ELK4, JAG1, CARD10, DESI2, WASHC2A, DZIP1L, ABHD15, HMGA2, SHISA4, CCBE1, LRRC75B, ST3GAL2, SNX27, IRF6, TNS2, SCYL1, CAPN1, ZNF527, PFKFB3, ZC2HC1A, SNX29, S100A6, SEMA4B, H2AC15, IER5L, SAMD4A, CAMLG, CDH24, MED12, PHLDB2, RALGAPA1, RFX5, SERP1, PAF1, ZNF367, H2AC8, MATN2, RPS2, CCND1, TLR6, ANXA3, RPSA, UTP20, MAGI1, ARL6IP1, USP17L29, SLC9D1, MED29, CTH, SYF2, CEP131, DZIP3, PCDHGB4, RPL39, ME3, PCDHGB1, FREM2, TSR1, PHLDA2, MAP1LC3B, RIN1, PMEPA1, PDIA4, RPS4X, NUCLEOLIN, KIF11, NOC2L, AK5, ZNF711, SNX30, PAG1, PIF1, CBX5, H2BC7, CD24, ZFP36L1, PLXDC2, CLSPN, SLC6A15, PRKAG2, LRRC41, CENPE, PPP1R12C, MYH10, MPDZ, H2AC18, FSIP1, RRP15, CHD9, TRIM73, IFI44L, PPIC, CD2AP, ADAM9, FBRSL1, ZNHIT6, COQ4, CAPS, PTX3, DNAAF11, KPNA2, TRIB1, DSEL, VPS13D, EREG, CALU, PRPF8, NT5C2, DPP4, PRKACA, SCML1, SCN9A, NUDT4, EME2, STXBP1, HMG20B, SREBF2, CDC7, INTS3, HELZ, BAMBI, ASXL2, CLUH, CDK6, IDS, SHISA9, FAM76A, SPARC, HMOX1, MTHFR, ANKRD10, TXNRD1, H3C3, FGF5, PYROXD2, MOSPD3, GYS1, TMEM178B, PLXNA1, FKBP9, GAA, PCDH20, RELB, OPTN, NEXN, AUP1, ABCA2, PDGFRB, GALNT11, GORASP1, NBPF1, HPS3, ZIC1, HIVEP2, FGFR1, RBPMS, ARLN, ILRUN, DIP2C, RBMX, ZC3H6, NR1H3, USP25, GAB2, OR10G2, RNF126, PCNX3, PFKP, PRRT2, THSD4, CIAO3, ENC1, SLC45A3, CDCA3, GPX2, TRAF1, PNP, ARMC7, WWTR1, PRPSAP1, UBD, MXRA8, ABCF3, TFDP2, EEIG1, HNRNPUL1, MICAL2, DCAF6, H2BC10, PRMT2IP, ICOSLG, FRMD4A, TTC8, PAWR, RAPH1, CEP295NL, RIOK1, EIF4EBP2, PIK3C2B, SCIN, HMGB1, ELOA, SUGP1, DUS1L, C12orf75, PCDHGA4, IGFBP7, TCP11L2, EXT1, LTBP3, RRAS2, PIGW, TNFAIP3, TULP3, S100A11, TIA1, DGKG, CERK, TGFB1I1, SLC39A14, ZNF598, CIT, ITPRIPL2, IFITM3, PSAT1, CARHSP1, LMNTD2, ADISSP, SSH3, NIFK, SHROOM4, MRI1, FSCN1, AIF1L, DNM2, EHBP1L1, ROGDI, NIBAN1, NAB2, TIMP2, FLNA, ZNF121, RPL36, CYCS, DHCR7, RPL8, HEMK1, DNHD1, HLA-B, AMD1, CAPS2, NXT1, WBP1, CD59, UNC45A, ACACB, LURAP1L, GRN, STAT2, RASSF4, KIZ, ECHDC2, ZNF160, CA2, LUZP1, RPL32, LFNG, PAX8, KLHL36, ING4, RTL6, NCAPD2, NAMPT, DYSF, SYNPO2, PGR, ANKRD36C, FGFR3, KIF14, PCDHGA12, SFXN3, TFCP2, CASS4, FSBP, RALBP1, PPP1R3B, SNRPB, MCTP1, PEBP1, PLCB2, PLIN4, SP1, PIK3CB, KRT85, LRRC49, NUSAP1, AHNAK, PCNT, S1PR5, TTC3, ACVR1, CEBPD, RELN, KLHDC2, ATG2A, APOE, CDC6, FMNL3, PRPF19, SPRY4, NMNAT2, PPP2R2A, G3BP1, CRIM1, BTN3A3, PXDC1, SLC25A10, CLSTN3, NPHP3, ESYT1, KLF6, PCMTD1, TUBG2, NDRG1, FCHSD1, C3, FOSL1, PRC1, SPAG5, PLEKHA2, TGFBR1, TOP2A, PCF11, ZBTB37, CCDC47, CLIC4, RRAD, EPHA2, TENM2, SNRPD1, KANK1, TNK2, H2AC11, IRF2BP2, GLIPR1, AREG, ACTMAP, THBS1, NOCT, GNPDA1, ZPR1, KIDINS220, RBL2, NMRAL1, PCDHGA10, RPUSD3, SPEN, POU2F2, RAB7B, PCDHGA8, PCDH15, TRIM28, RAI14, NECAB3, RAB10, BIRC5, CCDC40, DHCR24, LHFPL2, FOXC1, PTPRK, BCL6, TCAIM, DKK3, RNF135, PMAIP1, NOVA1, IMPA2, BIRC3, SPDYE11, PSMA4, EMP1, ZNF462, BCL2L11, PUM3, POLR3GL, RDH5, PHYH, AJUBA, MRPL21, DRC4, PPIP5K1, PARD6B, CCDC74B, FANCG, EBNA1BP2, CTSD, HLTF, SLC25A32, ACP6, RPL22L1, MPP1, CENPF, GPRIN1, PCDHGC4, TEAD1, GNL3, INHBA, LZTS2, AFF1, FJX1, ITGA1, ZNF581, BAP1, DDX17, SLC3A2, CDK10, RIT1, HACL2, ARHGEF37, TRIM37, ZNF362, H2AX, PCDHGB2, CXCL2, MMD, EXOC2, SLC9A1, KIFC2, CYBC1, B4GALT4, ERF, NUDT17, MRPL42, JUP, NOLC1, IFT88, NCR3LG1, NFKBIA, TRPV1, FXN, WDR43, CKAP5, RPL27, CNNM2, KAT7, ANLN, NAB1, ANP32E, RPS6, ATP9A, ENAH, SRSF7, EFNB2, TRIM17, BUB1, ATP2B4, BZW1, SAP130, PLCD3, NUMA1, PNO1, VDR, HMGA1, H1-2, DHRS1, ARID3A, CHAC1, MNMIP1, ISL1, HDDC3, SELENOI, KIAA0319L, TFB2M, GUCY1B1, HOXA1, TNFAIP1, PCDHGB5, DNAH11, EDN1, ATP1B1, MGLL, RPS26, CFAP20DC, CD74, SEMA6A, POLR2J2, CLPTM1L, DBI, PREX2, EPHB2, LTO1, HDGFL2, GSR, RUFY2, EPAS1, ABCF2, MYO18A, DAZAP2, GAS6, STAMBPL1, CAPRIN1, LRATD2, DDX54, ABCD1, H2AC20, MCM5, ANAPC16, SLC2A13, AHI1, ZC3H7B, NT5DC1, FOSL2, EGFR, MAFG, TRIM38, PCDHGC5, H2AC12, NCAM2, PCDHGA3, GBP2, TBC1D2B, ITPKA, KATNAL2, LDB1, TATDN3, TOP6BL, ZNF251, HMGN3, RGL3, MIA3, STAT6, PTPRG, UBE2C, ID3, HCFC1R1, CITED2, CHMP1A, MORC4, HMGB3, RRP12, ITGA4, NOB1, IL6R, E2F7, PTPRS, NR4A3, PKIA, ARPC5, ZNF624, HERC3, SCG5, SCAND1, IDH1, FSTL1, SH3BP1, L1CAM, GET1, ZMYND8, RRBP1, GALNT14, BLOC1S5, REEP6, BRD8, PLIN2, CTBP2, DDIT3, EHD2, STEAP1B, CDC20, ARHGEF2, APPL2, H2BC11, PROSER2, PCDHGA9, PCDHGA11, TXN, H3C12, GNPNAT1, CDC42EP2, FABP5, KDM3A, AMH, TBC1D8, ZNF608, DUSP5, NFAT5, SVIL, GPC6, TFPI, IFRD2, CALCOCO1, CCDC80, EIF1AX, LOXL1, IL11, ALG11, LIMS2, RPL3, SPAST, ARNT, MTA3, FLNC, CEP70, RPS8, HIVEP1, SMPD1, SKAP2, ZNF618, CRAT, PSME3, PGBD5, VAV3, FBXO17, GYG1, TENM1, CBR1, DDAH1, RNF115, DENND6B, ADGRA2, GM2A, MFF, NPM3, ITGB6, MMP1, CARD19, BMPR1A, EEF1B2, OIP5, HIC1, JADE2, KRT18, OR2A42, CHD4, C13orf46, WIPI1, SYTL4, GPR176, VEPH1, CREG1, DPP8, CAPN15, GYPC, PSMC3IP, GOLGA8O, JARID2, RPL5, KIF24, TCIRG1, IFIT1, DPYSL2, ROR1, PLK1, CABIN1, OGFRL1, CEP63, GGA2, NRCAM, NCOA2, NNT, PAK1IP1, ATP6AP2, TNFSF10, CLDN2, RBM43, PSME2, TPRA1, OGDHL, C22orf23, NUAK2, BAZ1A, CARS2, AOPEP, EEF1G, GINS3, GNPTAB, H1-4, RPL13, SAT1, CHD2, D2HGDH, PABPC1, KIF1C, PALM2AKAP2, ELOVL5, R3HDM2, MAP3K5, B4GALT1, SLC30A1, ANKRD36B, PYCR1, FGD1, DPH2, NOL6, PGM1, ANKRD33B, CCDC34, SPON1, TMEM134, SMARCA2, GABARAPL1, SNX33, ZNF25, EIF5, LMNB1, PRRC1, BNC1, TRPC4, GGT1, COL4A6, SMCR8, C11orf98, ZNF146, PODXL, FAM168A, FTSJ1, MAPKBP1, SRM, UBIAD1, CX3CL1, ADD1, ATP13A3, STYK1, RCAN1, CAMK2G, RAPGEF3, TRIM9, HKDC1, AVPR1B, INPP4B, TTYH3, SMAD3, PTTG1, USP30, SSC5D, RPLP1, BTBD8, ITGA5, PCDHGB7, RALA, CDR2L, LYRM9, RBP5, CDC25A, KLHDC3, OAZ2, NOA1, RNF187, CTSA, PGF, THRA, ALPK1, TGM2, SAMD14, NECAP1, ABI1, GOLGA5, PPP1R9A, PCDHGA1, HSD17B4, RNF168, KRT8, ADAMTS1, HNRNPUL2, BRINP1, VPS4A, HABP4, CRISPLD1, COBLL1, SDC2, ETV5, DYNC2LI1, PVR, HIVEP3, DNM1, ASPM, ANXA4, CBX6, BMP5, TUBB, TIMCC, NSFL1C, FHOD1, NME2, LDHA, DGLUCY, FN3K, ADH5, MCM6, RBMS3, HERC4, FAT1, KIF23, GPR63, AGBL5, CRYZL2P-SEC16B, TBC1D5, RALY, NFKBIZ, ABCF2-H2BK1, SERPINB1, GSG1, MAN1B1, SGSM2, HSF4, SMURF2, TMSB10, ABCA1, DOP1B, CD46, KCTD21, CUL9, SORCS1, MSR1, BRD3, BIN1, PPME1, NDC80, OGA, SUMO2, PHF21A, TTN, DEPDC1, ZNF738, HNF1B, SP4, RGS19, OPHN1, CFB, SLC16A1, RAP1GDS1, PECR, RPS5, ACP2, RPS3A, B3GALNT2, ITGAV, BUB1B, STARD9, PLCB4, PLK2, RACK1, SAP30BP, CAMKK1, HMOX2, MET, PPP1R15A, DGCR6, SLC25A12, TMEM120B, ARL4C, SUOX, MRPS34, MB21D2, HSPH1, TMC4, TWSG1, MYC, ZMYM2, CNOT12, SSH2, NFKB2, UGCG, RPL35, KANK2, PIM1, SPECC1, PABPC1L, H2BC9, MAMLD1, SEPTIN6, HOMER3, SLC38A1, RRP7A, CCDC85B, GLE1, GPRC5A, DOK4, PIP4K2B, ADSL, SPATA20, H2BC8, CAT, PLOD1, PCDHGB3, SYNM, NEU1, EFNA1, SYNE1, NAA50, CCDC57, ABL2, MPST, AKT1S1, DLC1, HIPK2, GLG1, PARP3, HNRNPH1, NFIL3, PLIN3, LTA4H, TOM1L2, HDAC1, RIOK3, ZNF768, CXCL8, TK2, BTAF1, HEG1, CAV2, FRAS1, PBXIP1, EPHX1, H1-5, APOL6, EHHADH, ZNF652, YBX3, SMIM32, TMEM9, TOP1, EZH1, YBX1, HAVCR1, HJURP, RHBDL2, CCDC92, ESPL1, SWT1, POLE3, PRSS23, SUPV3L1, NAV1, ACLY, WBP2, MMP16, IQGAP3, ARAP1, MUC5AC, ROBO1, POLR2A, COQ8B, POLD4, MTRR, PARP4, PIDD1, ANKS1B, GTF2I, NUCB2, CYP1B1, PGD, KIF26B, RTL8B, DTL, VSIG10, DDAH2, PTGES3, SPIRE1, TLN2, TNRC6B, HSPA1B, HEATR1, PDXDC1, CACHD1, SLC4A2, PES1, H2BC3, ARHGEF40, PDGFB, POLD2, RPS17, CTBS, NCEH1, COL4A5, SLC7A11, EHMT2, SPP1, CORO1B, TGFBI, ANXA6, ODC1, IRAK2, UNG, VCAN, YTHDF1, NSD3, SQOR, NDUFAF2, ADAMTS6, PDCD11, MDH1, SNAI2, C9orf43, MAPK3, HES1, LEF1, ANKMY1, GPATCH4, MLYCD, TP53INP2, H2AC13, CCDC191, TNFAIP2, IFI16, SYT12, AURKA, TIGD5, DLK2, FGF2, XPO6, MTMR4, LRRFIP1, DCAF7, FNBP1L, SGSM3, H2BC5, POGLUT3, IL11RA, PELO, DRAM1, CELSR2, KNL1, AKIRIN2, TSPAN11, COPG1, ACTN4, WDR91, BRD2, SGCE, NR2F6, CRYZ, RHOC, TFG, ANO8, EPS8L2, SEMA4D, GBP1, PARP10, SESN2, KLHL24, SMAD6, B3GNT5, ATP7B, AKR1C3, SLC1A3, LATS2, PTGR2, AK2, FOXJ1, SUCLG1, DNMT3A, PDCD6IP, TRIOBP, ABCC6, HERPUD1, SHCBP1, KCNN4, RAN, PEG10, LMNA, OSBPL10, DHTKD1, TPM2, CAV1, SSC4D, PPA1, RPS10-NUDT3, TNIK, ABCC3, PPP2R5A, SNTB2, CEP76, ZRANB1, PA2G4, P4HA2, IFNAR2, H2AC19, CAVIN1, CDCA2, H2AC7, FAM171A1, UNC119B, PDGFC, SECISBP2L, BRWD3, UBE2S, CDC42EP1, CKS2, PHTF2, CRYBG3, SREBF1, ELL2, ITFG1, HELLS, ARRB1, WARS1, DESI1, DDX19B, ZFTRAF1, ZNFX1, DHRS3, SYNE2, CYTH2, DDX41, H2BC4, ZMYM3, SAP30L, PRMT1, PDK2, MAFF, IER5, KIF18B, KMT2C, LEMD2, NXPH4, PPARG, FOXH1, QPRT, LENG9, MRPL10, PKD1, ACIN1, SLC35D1, ALDH7A1, ERN1, FAM89B, ALPK2, CASTOR2, RPS3, CXCL5, AMACR, FAM114A1, HMMR, MTSS2, TRIM24, TNIP1, ATF3, SDC1, CEP57, SLC6A6, CERCAM, RNPEP, GOLGA2, FXYD5, SERPINE2, MIDEAS, MIF4GD, CCNB1, EPB41L1, PRR11, SOX6, TOP2B, TINAGL1, IRF3, RASAL2, S1PR1, CYTH3, CRYL1, UVSSA, BHMT2, HNRNPH3, HSPA1A, TCEAL8, LRP4, DKK1, BLVRA, B3GALT5, INHBE, RALGPS2, GCC1, MCM2, EPHA4, TRIM36, FHIP2A, BRPF1, FLRT2, AIP, LGALS1, CCNF, DENND5B, NEBL, MKI67, CDAN1, IL34, HECTD4, LITAF, GOLIM4, EPSTI1, ADGRG6, GMNN, ARHGAP31, FOXD1, BAIAP2L2, TUBB3, DPY19L1, VOPP1, NEDD4, PTOV1, ASNS, KCMF1, CACFD1, CDCA8, MAGED4, PCDHGA7, MCM4
